Paper: PMC12343280
Source: Rummagene, which extracts columns of genes from supplementary tables. Genes are given as human symbols even where the study used another organism, and not in the table's order.

Column: DataSheet2.csv--Unnamed_0
Genes (1873): A1BG, ABCA4, ABCA6, ABCA8, ABCA9, ABCB1, ABCG2, ABI3, ABI3BP, ABL2, ACACB, ACAN, ACAP1, ACAP2, ACBD4, ACER2, ACKR1, ACKR5, ACOD1, ACOX2, ACP5, ACSM3, ACSM5, ACSS3, ACTN1, ACTRT3, ACVRL1, ACY3, ADA2, ADAM33, ADAM8, ADAM9, ADAMTS12, ADAMTS19, ADAP1, ADAR, ADCY2, ADCY4, ADCY5, ADCYAP1R1, ADGB, ADGRB1, ADGRD1, ADGRE3, ADGRL3, ADH1B, ADHFE1, ADM, ADNP2, ADRA1B, AFF3, AGAP3, AGER, AGFG2, AGO2, AGPAT5, AGT, AGTPBP1, AHCTF1, AIDA, AIF1, AIF1L, AIM2, AIRE, AK4, AK8, AKAP17A, AKAP19, ALAS1, ALB, ALDH1A2, ALDH1B1, ALDH3B1, ALOX12, ALOX12B, ALOX15, ALPG, ALPK3, ALX4, AMBP, AMPD1, AMPD3, AMT, ANGPT2, ANGPTL7, ANK2, ANKAR, ANKFN1, ANKMY1, ANKRD18A, ANKRD27, ANKRD35, ANKRD55, ANKUB1, ANO2, ANO4, ANO6, ANXA1, AOAH, AOC1, AOC3, APC2, APCDD1, APLN, APLP1, APOA2, APOB, APOD, APOE, APOLD1, APRT, AQP1, AQP9, ARHGAP30, ARHGAP40, ARHGAP5, ARHGDIB, ARHGEF15, ARID3B, ARID3C, ARMC3, ARMC5, ARMCX1, ARRB1, ARRDC5, ARSL, ART5, ASAP1, ASB5, ASPA, ATAD2, ATAD3C, ATOH8, ATP13A3, ATP1A2, ATP1A4, ATP1B2, ATP2C1, ATP6V1B2, ATP6V1G2, ATRAID, ATRNL1, B3GALT9, B4GALT6, BANK1, BARX1, BARX2, BCAR3, BCAS1, BCHE, BCO2, BDH2, BIRC7, BLK, BLM, BMP4, BMP8A, BMP8B, BNIP3, BNIP3L, BNIPL, BRCA2, BRD3, BRIP1, C11orf21, C11orf87, C15orf62, C16orf86, C16orf89, C19orf67, C1QA, C1QB, C1QL1, C1QTNF7, C1orf162, C1orf54, C20orf203, C22orf31, C2CD4B, C2CD4C, C2orf76, C4BPB, C5orf58, C7, C9orf152, CA4, CA8, CA9, CAB39L, CABCOCO1, CABP4, CACNA1D, CACNA1I, CACYBP, CADM1, CADM3, CADPS, CALB2, CALY, CAMSAP2, CAP1, CAPN11, CAPN14, CAPN6, CAPRIN1, CAPS, CARD11, CARD18, CARD9, CARNS1, CASKIN1, CASP12, CASQ1, CASTOR1, CATSPERZ, CAVIN2, CCDC116, CCDC117, CCDC12, CCDC159, CCDC160, CCDC17, CCDC170, CCDC178, CCDC188, CCDC198, CCDC3, CCDC69, CCDC85A, CCDC85B, CCDC88B, CCK, CCL14, CCL16, CCL18, CCL19, CCL20, CCL21, CCL7, CCL8, CCM2L, CCN5, CCNE1, CCR6, CD177, CD19, CD1A, CD1B, CD1C, CD1E, CD22, CD24, CD244, CD300H, CD300LG, CD302, CD33, CD34, CD3D, CD3E, CD4, CD40LG, CD52, CD6, CD72, CD74, CD79A, CD79B, CD8B2, CDA, CDC7, CDC73, CDH12, CDH16, CDH17, CDH20, CDH22, CDHR4, CDO1, CDON, CDR2L, CEACAM7, CELSR3, CEMIP, CENATAC, CENPN, CEP126, CEP170, CEP192, CEP78, CERS6, CFAP100, CFAP184, CFAP221, CFAP276, CFAP410, CFAP43, CFAP46, CFAP73, CFAP90, CFAP91, CFAP96, CFD, CFTR, CGNL1, CGREF1, CH25H, CHAMP1, CHI3L1, CHML, CHMP4A, CHMP6, CHODL, CHRD, CHRDL1, CHST8, CIBAR2, CIMAP2, CIMIP2B, CIMIP5, CIMIP6, CIRBP, CIROZ, CKAP5, CLASP1, CLCNKB, CLDN14, CLDN15, CLDN5, CLEC10A, CLEC11A, CLEC14A, CLEC3B, CLEC4F, CLEC5A, CLEC9A, CLECL1, CLIC3, CLIC5, CLIP3, CLSTN3, CLU, CMA1, CMC4, CMTM4, CMTM5, CMTM7, CNFN, CNGA1, CNGB1, CNR1, CNR2, CNRIP1, CNTFR, CNTN2, CNTN4, CNTNAP2, COL11A1, COL14A1, COL28A1, COL4A1, COL9A3, COMMD2, COMMD6, COMTD1, CORIN, CORO1A, COX4I2, COX7A1, COXFA4, CPAMD8, CPB2, CPED1, CPLX1, CPNE5, CPNE6, CPS1, CPVL, CPXM1, CPZ, CRABP2, CRACR2B, CRCT1, CRHBP, CRHR1, CRIP3, CRIPTO, CRISP2, CRISP3, CRNN, CROCC2, CRYAB, CRYL1, CRYM, CSDC2, CSE1L, CSF1R, CSF2, CSF3R, CSGALNACT2, CSMD3, CSPG4, CSRNP3, CST3, CST7, CSTA, CTPS1, CTSE, CTSG, CTSW, CTTNBP2, CUBN, CXCL12, CXCL8, CXCR1, CYB561D2, CYBA, CYP11A1, CYP27B1, CYP2A6, CYP2A7, CYP2B6, CYP2C18, CYP3A5, CYP4F22, CYSLTR1, CYSLTR2, CYSRT1, CYTL1, D2HGDH, DACH1, DCAF12L1, DCLK1, DCLRE1B, DDIT4L, DDO, DDX20, DDX60L, DEF6, DEFB1, DEFB124, DEK, DENND1C, DENND5A, DERL3, DESI2, DHFR, DHH, DHRS4L2, DHX36, DIAPH3, DIPK2B, DKK2, DKK4, DLEC1, DLG2, DLGAP2, DLGAP3, DLL3, DMBT1, DMD, DMKN, DMRTA1, DNAH6, DNAH7, DNAH9, DNAJB13, DNALI1, DNASE1L3, DNER, DOCK7, DOK2, DOK4, DPEP1, DPM3, DPT, DRC12, DRD2, DSCC1, DSG1, DSG2, DTL, DTX1, DUS1L, DUSP10, DUSP15, DUSP26, DUSP4, DYNC1H1, DYRK2, E2F3, E2F7, EBF1, EBF3, ECHDC2, ECI2, ECM2, ECRG4, ECSCR, ECT2, EDN3, EDNRB, EEF1A2, EFCC1, EFHD1, EGFL7, EGFL8, EGFLAM, EGLN1, EGLN3, EIF4G3, EIF5A2, ELFN2, ELMO1, ELN, EMCN, EMID1, EMILIN3, EML3, EMP1, EMX1, EMX2, ENAH, ENDOU, ENG, ENKUR, ENPEP, ENPP2, ENPP3, ENPP6, ENTHD1, EPHA5, EPHB6, EPHX1, EPS8L1, EPS8L3, ERBB4, ERFE, ERFL, ERI1, ERI2, ERICH4, ERO1A, ERP27, ERRFI1, ERVH48-1, ESAM, ESCO1, ESM1, ESR1, ETHE1, EVX1, EXO1, EXT1, EYA1, F10, F11, F13A1, F2, F3, F7, FADS1, FAIM2, FAM107A, FAM110D, FAM131C, FAM13C, FAM149A, FAM162B, FAM174B, FAM209B, FAM20B, FAM241A, FAM25A, FAM3D, FAM89B, FANCD2, FAT1, FBLN1, FBLN2, FBLN5, FBXO32, FBXO45, FBXW4, FCAR, FCER1A, FCER2, FCGBP, FCGR3B, FCGRT, FCMR, FCRL6, FDCSP, FER, FER1L5, FES, FFAR4, FGA, FGB, FGD2, FGD5, FGD6, FGF10, FGF18, FGF5, FGF8, FGL2, FHIT, FIRRM, FIS1, FITM1, FKBP7, FLI1, FLNB, FLRT2, FLT3, FLT3LG, FLT4, FLVCR1, FMNL2, FMO2, FN1, FNBP1L, FNDC1, FNDC3B, FNIP1, FOLR2, FOXD1, FOXD4L5, FOXF1, FPR1, FPR2, FREM1, FRMD3, FRZB, FSCN2, FSD1L, FTSJ1, FUT6, FUT8, FXR1, FXYD1, FXYD5, FYB2, FZD4, G0S2, G6PC3, GABARAP, GABRG3, GADD45B, GAL3ST4, GALNT10, GALNT16, GALNT2, GALNT9, GALNTL6, GAPT, GARIN5A, GAS1, GASK1A, GCLM, GCM1, GCNT1, GCNT3, GCOM1, GDF10, GDF15, GDF7, GDNF, GDPD3, GFM2, GFRA2, GGT1, GGTA1, GHDC, GIMAP1, GIMAP4, GIMAP5, GIMAP6, GIMAP7, GIMAP8, GJA4, GJD3, GLI1, GLIS1, GLTP, GMFB, GMFG, GMPS, GNA14, GNAO1, GNB1, GNG11, GNGT2, GOLGA8M, GP5, GPAT3, GPC3, GPI, GPIHBP1, GPM6A, GPR15LG, GPR17, GPR180, GPR183, GPR22, GPR35, GPR55, GPR62, GPR84, GPRASP1, GPT, GPX3, GREB1, GRIA2, GRIA4, GRID1, GRID2IP, GRIK4, GRIN1, GRIN3A, GRM7, GSK3B, GSTK1, GSTM2, GSTM4, GSTM5, GTF2H2C, GTF2IRD2, GTF2IRD2B, GUCY1A2, GYPC, GYS2, GZF1, GZMM, H2AJ, H2BC8, HAAO, HACL2, HAND2, HAS1, HAUS6, HAVCR1, HBA2, HBB, HDAC5, HEATR1, HEG1, HELZ2, HGD, HHEX, HID1, HIF3A, HIGD1B, HILPDA, HIVEP1, HK2, HLA-DMA, HLA-DMB, HLA-DOA, HLA-DOB, HLA-DPA1, HLA-DPB1, HLA-DQB2, HLTF, HNF1A, HNF4A, HNMT, HOPX, HOXA10, HOXA11, HOXA13, HOXD9, HPGDS, HPRT1, HPSE2, HPX, HRC, HROB, HS2ST1, HS3ST6, HSD17B13, HSD17B8, HSPA12B, HSPA13, HSPA5, HSPA6, HSPB6, HSPG2, HTR1B, IARS1, ICA1, ICAM1, IDUA, IFIT2, IFT46, IGF1, IGF2BP1, IGF2BP3, IGF2R, IGFBP6, IGFLR1, IGSF10, IGSF22, IL11, IL16, IL17RC, IL17RE, IL17REL, IL18, IL19, IL1A, IL1B, IL1RAP, IL24, IL31RA, IL34, IL5, IL5RA, INHBA, INHBE, INO80B, INSL3, INSRR, INSYN1, INSYN2B, INTS8, IPO9, IQCN, IRAG2, IRAK2, IRF2BPL, ITGA10, ITGA5, ITGA8, ITGA9, ITGAL, ITGAX, ITGB1, ITGB3, ITGBL1, ITIH5, ITM2A, IVNS1ABP, JAKMIP3, JAM2, JAML, JHY, JSRP1, KANK3, KAZALD1, KCNA2, KCNB2, KCNC3, KCND2, KCNE1, KCNG2, KCNH3, KCNH8, KCNIP1, KCNIP2, KCNJ5, KCNK2, KCNK7, KCNMB2, KCNQ2, KCTD8, KDM3A, KIAA1210, KIAA1549L, KIF12, KIF15, KIF18A, KIF19, KIF26A, KIF6, KISS1R, KLF15, KLHDC9, KLHL11, KLHL14, KLHL15, KLHL24, KLHL3, KLHL33, KLHL5, KLK10, KLK11, KLK12, KLK13, KLK3, KLK6, KLK7, KLKB1, KLRB1, KLRG1, KRABD1, KREMEN2, KRT1, KRT10, KRT13, KRT2, KRT222, KRT24, KRT34, KRT4, KRT78, KRTDAP, LAMA1, LAMA2, LAMA3, LAMB3, LAMC1, LAMC2, LAPTM4B, LASP1NB, LAT, LCN10, LCN6, LCNL1, LDB2, LDB3, LDHA, LEPR, LGALS2, LGI4, LHFPL6, LHX9, LILRA4, LIMD2, LIMS1, LIMS2, LIMS4, LIN9, LINGO2, LMAN1, LMF1, LMLN, LMO2, LMX1A, LMX1B, LOC102723475, LOC102724197, LOXHD1, LOXL2, LPIN2, LPP, LRCH4, LRFN5, LRIF1, LRP12, LRP2, LRRC15, LRRC17, LRRC2, LRRC4B, LRRC71, LRRC74B, LRRN4CL, LRRTM1, LRRTM4, LST1, LTB, LTBP3, LTBP4, LTC4S, LTF, LY86, LY9, LYL1, MAB21L4, MAD2L1, MAD2L2, MADCAM1, MAG, MAGEH1, MAL, MAN1C1, MANSC1, MAOB, MAP1LC3B, MAP3K13, MAP3K19, MAP4K1, MAPK10, MAPK15, MAPK4, MASP1, MASTL, MATN1, MATN2, MBTPS2, MCEMP1, MCM2, MCM4, ME3, MED1, MED14, MEDAG, MEGF10, MELK, MEOX2, METRN, MEX3D, MFAP4, MFNG, MGAM, MGP, MGST2, MICAL1, MICAL2, MIIP, MIMS1, MIPOL1, MKNK2, MLC1, MMD, MMP1, MMP10, MMP12, MMP14, MMP3, MMP7, MMP8, MMRN1, MMRN2, MNAT1, MORN5, MPC1, MPEG1, MPPED1, MRGPRE, MRPL43, MS4A1, MS4A4A, MS4A4E, MS4A6A, MS4A8, MSANTD1, MSANTD3, MSH6, MSRB2, MSX2, MT-ATP6, MT-CO3, MT-CYB, MT-ND1, MT-ND3, MT-ND4L, MT-ND5, MT-ND6, MT1M, MTF2, MTHFD1L, MTHFD2, MTLN, MTOR, MUC21, MUC5B, MUC6, MUSTN1, MYCT1, MYH2, MYH9, MYL3, MYL5, MYL6, MYO15A, MYO15B, MYO16, MYOZ1, MYOZ3, MYRIP, MYZAP, MZB1, N4BP1, N4BP2, NAA10, NAA35, NAAA, NAALAD2, NAALADL1, NAB1, NAMPT, NAP1L5, NCCRP1, NCEH1, NCF2, NCOR2, NDC1, NDN, NDP, NDRG1, NDRG2, NDUFAF8, NECAB2, NEDD1, NEFH, NEGR1, NEIL1, NEIL3, NEMP1, NFATC3, NHERF2, NIBAN3, NIPA1, NIPSNAP1, NIPSNAP3B, NKAIN1, NKAIN4, NKX2-1, NLN, NMD3, NOCT, NOMO2, NOP53, NOSTRIN, NOX5, NPFF, NPPC, NPY5R, NR0B1, NR5A2, NRAS, NRG2, NRIP2, NRIP3, NRN1, NRTN, NRXN2, NSD1, NSD2, NTM, NTN5, NUDCD1, NUP153, NUP58, NUP98, NXF3, NXNL2, NXPH3, NYNRIN, OASL, OGN, OLFM4, OLFML1, OLFML3, OMD, OMG, ONECUT1, ONECUT2, ONECUT3, OR2B11, OSGIN2, OSM, OSMR, OSR1, OSR2, OST4, OTOF, OTUD3, OXER1, OXTR, P2RX6, P2RY12, P3H2, P4HA1, P4HA2, PABPC4L, PACSIN1, PADI4, PAFAH1B3, PAK2, PALB2, PALM, PALM3, PAMR1, PANX1, PAPLN, PAQR8, PARP1, PARVG, PAX2, PAX8, PCDHAC1, PCDHB15, PCDHB2, PCDHGA3, PCDHGA5, PCDHGB1, PCED1A, PCED1B, PCSK1N, PCSK2, PDCD4, PDE2A, PDE5A, PDE6B, PDE7B, PDE9A, PDGFD, PDIA4, PDIA6, PDK1, PDK3, PDP1, PECAM1, PERM1, PET100, PEX6, PFKFB3, PFKFB4, PFKP, PFN4, PGAP3, PGBD5, PGK1, PGM5, PGR, PHF1, PHLDB3, PHYHIP, PI15, PI16, PIAS2, PIEZO2, PIGR, PIK3AP1, PIWIL1, PKD1L2, PKDCC, PLA2G2D, PLA2G4F, PLA2G6, PLAAT4, PLAC9, PLAU, PLAUR, PLCB2, PLCXD3, PLD4, PLEKHA8, PLEKHB1, PLEKHB2, PLEKHS1, PLK4, PLK5, PLOD1, PLOD2, PLP1, PLPP4, PLPPR3, PLTP, PMFBP1, PMP2, PNCK, PNMA3, PNPLA7, POGLUT2, POLD1, POLQ, POLR2L, POMK, PORCN, POSTN, POU6F1, PPBP, PPFIA4, PPL, PPP1R15B, PPP1R3C, PPT2, PRAC1, PRADC1, PRAM1, PREX2, PRICKLE4, PRKAB2, PRKAR1B, PRKCG, PRKDC, PROK1, PROM1, PRR22, PRR33, PRR36, PRRC2B, PRRC2C, PRRG3, PRSS27, PRSS3, PSAPL1, PSAT1, PSD, PSG5, PSME1, PSTPIP1, PTCH2, PTGDS, PTGER3, PTGS2, PTH1R, PTHLH, PTK2, PTK7, PTN, PTPDC1, PTPN12, PTPRK, PTPRN, PTPRT, PVR, PXDN, PYCARD, PYGM, PYM1, PYROXD2, QKI, QPRT, QSER1, RAB37, RAB39A, RAB3B, RAB3C, RAB3IP, RAB44, RAB4B, RAI14, RAI2, RAMP1, RAMP2, RAMP3, RANBP6, RAPGEF3, RAPSN, RASA4B, RASAL3, RASGRP2, RBAK, RBKS, RBM20, RBM24, RBM27, RBP5, RBP7, RCOR2, RDH12, REG1A, REM1, RENBP, RFC3, RFK, RFLNA, RFLNB, RFTN2, RFX6, RFX8, RGL2, RGL3, RGS10, RGS11, RGS13, RGS22, RGS5, RHBDL1, RHCG, RHOJ, RIC1, RIGI, RIMBP2, RIPK2, RIPK3, RLF, RMI1, RNASE6, RNASET2, RNF145, RNF2, RNF213, RNF222, RNF32, RNF39, RNLS, RNMT, ROMO1, RPGRIP1L, RPL10A, RPL13, RPL21, RPL23A, RPL24, RPL27A, RPL31, RPL36AL, RPL37, RPL37A, RPL41, RPLP1, RPS11, RPS12, RPS14, RPS18, RPS25, RPS27, RPS27A, RPS29, RPS6KB2, RPS9, RRAGC, RRM1, RRM2B, RSAD2, RSPH1, RSPH10B, RSPO1, RSRC1, RTN4RL2, RTP5, RUNDC3B, RUNX1T1, RXRG, S100A14, S100A16, S100A4, S100A7A, S100A8, S100A9, S100B, S1PR2, SAA1, SAA2, SAA4, SACS, SAMD11, SAMD4A, SAP25, SARDH, SASS6, SAXO4, SBSN, SCARA3, SCARA5, SCEL, SCGB2A1, SCIMP, SCN2B, SCN4A, SCN4B, SCN7A, SCNN1B, SCRN2, SCTR, SCUBE1, SCUBE2, SDR39U1, SDR42E2, SDR9C7, SEC24A, SELE, SELENBP1, SELENOM, SELP, SEM1, SEMA3G, SEMA4F, SEMA5A, SEPTIN1, SEPTIN4, SERP2, SERPINA3, SERPINA6, SERPINB11, SERPINB7, SERPINF1, SERPING1, SERTM1, SERTM2, SEZ6L, SFRP1, SFTA2, SFTPC, SFXN1, SH2D3C, SH2D5, SH3BGRL2, SHANK3, SHH, SHISA2, SHISA6, SHISAL2A, SIMC1, SIPA1L3, SIX4, SKIL, SLAMF9, SLC11A1, SLC12A9, SLC13A4, SLC13A5, SLC14A1, SLC14A2, SLC15A4, SLC16A1, SLC16A10, SLC16A12, SLC16A3, SLC16A4, SLC16A9, SLC24A2, SLC25A42, SLC25A45, SLC25A6, SLC27A1, SLC27A6, SLC2A1, SLC34A2, SLC35F3, SLC36A1, SLC38A11, SLC39A14, SLC39A2, SLC39A6, SLC40A1, SLC41A1, SLC43A2, SLC44A5, SLC49A3, SLC5A1, SLC5A3, SLC5A4, SLC6A14, SLC6A19, SLC6A20, SLC6A3, SLC6A8, SLC7A11, SLC7A3, SLC8A1, SLC8A2, SLC8A3, SLF1, SLIT2, SLITRK2, SLN, SLURP1, SLURP2, SMAD9, SMAGP, SMC2, SMC4, SMDT1, SMIM10, SMIM10L2A, SMIM20, SMIM24, SMIM5, SMOC1, SMPD3, SMS, SMTNL2, SNAPC1, SNTN, SNX10, SNX22, SOAT2, SOD2, SOD3, SORBS2, SORCS1, SOST, SOX17, SOX4, SP4, SP6, SPAG6, SPAG8, SPATA12, SPATA18, SPDEF, SPEF2, SPEN, SPESP1, SPIB, SPINK5, SPINK7, SPINT2, SPMIP4, SPMIP6, SPMIP8, SPNS2, SPNS3, SPOCD1, SPP1, SPRED3, SPRR1A, SPRR2B, SPRR3, SPRY1, SPRY4, SRD5A2, SRFBP1, SRGAP2B, SSH1, SSH2, SSPN, SSUH2, SSX2IP, ST8SIA2, STAB1, STAB2, STAC, STAMBPL1, STC2, STN1, STRA6, STRA8, STUM, STX18, STXBP6, SUCO, SULF1, SULT1B1, SULT1C4, SULT2B1, SUZ12, SVEP1, SYBU, SYCE1L, SYCE3, SYNE2, SYNGR1, SYT10, SYT15, SYT16, SYT7, TACR1, TAF4B, TAF7, TAL1, TAMALIN, TANC2, TAS1R3, TBC1D10C, TBXT, TCEAL5, TCL1A, TCP10L, TCP11L1, TDO2, TDRD12, TDRKH, TEKT2, TENM1, TESC, TESPA1, TEX101, TFEB, TFF3, TFRC, TG, TGFBI, TGFBR3, THSD7A, TIE1, TIMD4, TIMM50, TIPE2, TLE2, TLR2, TLX1, TM4SF18, TMC1, TMDD1, TMEM100, TMEM101, TMEM125, TMEM130, TMEM132C, TMEM132E, TMEM150C, TMEM151B, TMEM156, TMEM158, TMEM175, TMEM176A, TMEM176B, TMEM184A, TMEM200C, TMEM215, TMEM244, TMEM255A, TMEM255B, TMEM266, TMEM273, TMEM45B, TMIE, TMIGD2, TMPRSS5, TMT1A, TNC, TNF, TNFAIP3, TNFAIP6, TNFRSF10B, TNFRSF10C, TNFRSF10D, TNFRSF11B, TNFRSF13B, TNFRSF14, TNFRSF17, TNFRSF4, TNFSF11, TNFSF12, TNIP3, TNNC1, TNNI3, TNNT1, TNS2, TNXB, TOGARAM2, TOMM7, TOPBP1, TOR1B, TP53BP2, TP53I3, TPPP3, TPRN, TPSB2, TPTE2, TRABD2A, TREM1, TREX2, TRHDE, TRIM25, TRIM31, TRIM37, TRIM46, TRMT5, TRPM3, TSKS, TSPAN10, TSPAN32, TSPAN4, TSPAN7, TSPO, TSSK6, TST, TTLL3, TUBB3, TWIST1, TWIST2, TXNRD1, UBA2, UBAP1L, UBAP2, UBASH3A, UBB, UBQLN1, UBR4, UBTD2, UBXN1, UBXN10, UBXN11, UBXN7, UCHL5, UCP2, UHRF2, ULBP1, ULBP2, UNC5D, UPK1A, USH1C, USHBP1, USP1, USP12, USP18, USP2, USP28, USP32, USP37, UTP25, VAMP2, VAMP5, VAMP8, VASP, VAT1L, VEGFA, VEGFD, VEPH1, VIL1, VIP, VIT, VNN1, VPREB3, VRK1, VSIG10L2, VSIG2, VWA3A, VWA5B1, VWCE, VXN, WAS, WASF1, WDHD1, WDR38, WDR86, WEE1, WFDC10B, WFIKKN2, WNK2, WNT16, WNT6, WNT9B, XCL2, XIRP1, XPNPEP2, XPR1, XRCC4, YEATS2, YIPF5, ZBED4, ZBTB34, ZBTB41, ZBTB43, ZC3H11A, ZCCHC2, ZDHHC14, ZFAND6, ZFHX3, ZFP37, ZFP69B, ZFYVE28, ZMYM1, ZMYND15, ZNF146, ZNF189, ZNF200, ZNF217, ZNF219, ZNF230, ZNF236, ZNF260, ZNF267, ZNF281, ZNF283, ZNF292, ZNF354A, ZNF367, ZNF385D, ZNF395, ZNF423, ZNF469, ZNF510, ZNF532, ZNF536, ZNF626, ZNF644, ZNF683, ZNF695, ZNF697, ZNF699, ZNF703, ZNF704, ZNF713, ZNF724, ZNF727, ZNF750, ZNF775, ZNF835, ZPLD1, ZRSR2, ZSCAN20, ZSWIM4
